Paper: PMC9800906
Gene lists read by software from the paper's tables and supplementary files (Rummagene). Names were converted to human gene symbols, whatever the organism studied; row order is not kept.

Column: CMMM2022-7316794.nxml--Name_of_targets
Caption: MAPK1, CASP3, JUN, PTGS2, MMP9, IL1B, MAPK8, CCND1, ESR1, APP, PIK3CA, and NOS3 (see **Table 1**)  18 key target genesPTGS2MMP9IL1BMAPK8CCND1ESR1APPPIK3CANOS3
Genes (9): AKT1 CASP3 CXCL8 EGFR JUN MAPK1 MAPK3 TNF VEGFA

Column: CMMM2022-7316794.nxml--Name_of_targets_1
Caption: MAPK1, CASP3, JUN, PTGS2, MMP9, IL1B, MAPK8, CCND1, ESR1, APP, PIK3CA, and NOS3 (see **Table 1**)  18 key target genesPTGS2MMP9IL1BMAPK8CCND1ESR1APPPIK3CANOS3
Genes (9): APP CCND1 ESR1 IL1B MAPK8 MMP9 NOS3 PIK3CA PTGS2
